Paper: PMC9437063
Source: Rummagene, which extracts columns of genes from supplementary tables. Genes are given as human symbols even where the study used another organism, and not in the table's order.

Column: 42003_2022_3843_MOESM4_ESM.xlsx-Sheet1-Unnamed_1
Caption: up- and downregulated based on a confidence level of 95% (Fig. 1a; Supplementary Data **S1**)  Supplementary Data 1
Genes (10): DNMT1 DNMT3A DNMT3B HDAC1 HDAC2 HDAC3 HDAC8 HLA-A HLA-B HLA-C

Column: 42003_2022_3843_MOESM8_ESM.xlsx-Sheet1-Unnamed_2
Caption: of HLA-A, HLA-B, and HLA-C (Integrated DNA Technologies). Primers are listed in Supplementary Data **S5**  Supplementary Data 5
Genes (10): B2M CALR HLA-A HLA-B HLA-C PSMB8 PSMB9 RPLP0 TAP1 TAP2
